Source: Rummagene, which extracts columns of genes from supplementary tables. Genes are given as human symbols even where the study used another organism, and not in the table's order.

Genes (5): ANGPTL8, GPAT4, AUP1, ACSL3, AGPAT2
Column: 12882_2024_3735_MOESM5_ESM.docx-0-ACAT1

Genes (7): FITM2, DGAT2, DGAT1, TMT1A, FAF2, G0S2, CIDEC
Column: 12882_2024_3735_MOESM5_ESM.docx-0-CAVIN1

Genes (6): ICE2, LPCAT2, HSD17B13, LDAH, LPIN1, PLD1
Column: 12882_2024_3735_MOESM5_ESM.docx-0-HILPDA

Genes (5): MGLL, PCYT1A, RAB7A, OSBPL2, NCEH1
Column: 12882_2024_3735_MOESM5_ESM.docx-0-METTL7B

Genes (35): GHR, ADRB2, CCL2, ABHD5, HEXB, GAA, FITM1, GLB1, FTO, CFTR, CCAR2, GPAT4, FBN1, G6PD, CES1, ARSB, COMT, F8, ALOX15, APOA1, CIDEB, FITM2, HIF1A, ACSL3, FAF2, CDKN3, CAVIN1, FBN2, BSCL2, CIDEA, DGAT2, EPM2A, ANGPTL8, CAV1, ACAT1
Column: 12882_2024_3735_MOESM6_ESM.docx-0-Factors

Genes (30): APOB, FAF2, APOA5, F8, GHR, IFNB1, G0S2, ITCH, CDKN3, AUP1, G6PD, ARSB, LDAH, LPA, EPM2A, LIPA, HMGCR, LIPE, FITM2, CIDEC, EPAS1, L1CAM, FTO, ACAT1, FGF21, APOA4, BSCL2, DGAT2, ANGPTL8, FITM1
Column: 12882_2024_3735_MOESM7_ESM.docx-0-gene

Genes (31): TGFBR2, RAB7A, PLIN1, OCLN, SERPINF1, DGAT1, PNPLA2, MAOB, PPARA, VIM, TGFB2, PLIN2, PLD1, NR1H3, PLIN4, PEMT, RAB6A, PON1, SFRP2, TMT1A, STK24, ZFYVE1, ICE2, NCEH1, VMP1, MAPK8, COMT, VAPA, PLIN5, RAB18, TPD52L2
Column: 12882_2024_3735_MOESM7_ESM.docx-0-gene_1

Paper: PMC11384682
